Paper: PMC7458657
Source: Rummagene, which extracts columns of genes from supplementary tables. Genes are given as human symbols even where the study used another organism, and not in the table's order.

Column: KONI_A_1802176_SM4659.docx-1-Supplementary_Table_2_Immunohistochemistry_and_immunofluorescence_antibodies_1
Caption: Supplemental Material  Click here for additional data file
Genes (10): CCR5, CD274, CD4, CD68, CD8A, CEACAM8, GATA3, IFNG, MRC1, NCAM1

Column: KONI_A_1802176_SM4659.docx-2-Supplementary_Table_3_Flow_cytometry_antibodies
Caption: Supplemental Material  Click here for additional data file
Genes (10): CCR5, CD4, CD8A, CEACAM8, GZMB, IFNG, IL2, NCAM1, PTPRC, ZNF395
